Paper: PMC12469214
Gene lists read by software from the paper's tables and supplementary files (Rummagene). Names were converted to human gene symbols, whatever the organism studied; row order is not kept.

Column: dentistry-13-00428.nxml-Table_1-Primer
Genes (5): BGLAP DMP1 DSPP GAPDH MEPE
